Paper: PMC8586078
Source: Rummagene, which extracts columns of genes from supplementary tables. Genes are given as human symbols even where the study used another organism, and not in the table's order.

Column: fnhum-15-737409.nxml--Child
Caption: status, relevant medical history, and clinical vision diagnoses of each child are shown in **Table 1**  Participant informationC1C2C3C4C5C6C7C8C9C10
Genes (8): C5 C4A C3 C9 C2 C7 C12orf57 C6
